Paper: PMC8415373 (part 4 of 5)
Source: Rummagene, which extracts columns of genes from supplementary tables. Genes are given as human symbols even where the study used another organism, and not in the table's order.

Column: supp_gr.275677.121_Supplemental_Table_S5.xlsx-HG00231-Gene
Caption: Supplemental Material
Genes (54): AIFM1, ARHGAP4, ARMCX3, ATP6AP1, BRCC3, CD99L2, CYBB, CYSLTR1, EIF1AX, EIF2S3, ELF4, ERCC6L, GDI1, GEMIN8, GRIPAP1, GTPBP6, HCFC1, HNRNPH2, HUWE1, IDS, INTS6L, ITM2A, KDM6A, LAMP2, MAGEH1, MED14, MORF4L2, NSDHL, NXT2, PHF6, PNPLA4, PRICKLE3, PRKX, RPS4X, SH3BGRL, SLC25A43, SLC9A7, STK26, TAF9B, TCEAL4, TFE3, TIMM17B, TLR7, TMSB4X, TRAPPC2, TRMT2B, UPF3B, VBP1, VMA21, WWC3, XIAP, ZFX, ZMYM3, ZNF275

Column: supp_gr.275677.121_Supplemental_Table_S5.xlsx-HG00236-Gene
Caption: Supplemental Material
Genes (67): AIFM1, AKAP17A, APEX2, APOO, ARHGAP4, ARMCX3, ATP6AP2, ATP7A, BRCC3, CD99L2, CHM, CLIC2, CYSLTR1, DMD, DOCK11, EIF2S3, ELF4, EOLA2, GPR174, GRIPAP1, HCFC1, HDAC6, IDS, ITM2A, KLHL15, LAMP2, MAGED2, MAGEH1, MED14, MORF4L2, MSL3, MTMR1, NONO, NSDHL, NXT2, P2RY8, PGK1, PJA1, PLCXD1, POLA1, PRKX, PUDP, RPS4X, RPS6KA3, SASH3, SAT1, SEPTIN6, SLC25A43, SLC25A6, STS, TAF9B, TASL, TCEAL4, THOC2, TIMM17B, TIMP1, TMEM164, TMSB4X, TRAPPC2, TRMT2B, UPF3B, USP9X, VBP1, ZBED1, ZBTB33, ZFX, ZNF275

Column: supp_gr.275677.121_Supplemental_Table_S5.xlsx-HG00239-Gene
Caption: Supplemental Material
Genes (76): AIFM1, ALG13, APEX2, APOO, ARHGAP4, ARMCX3, ARMCX5, ASMTL, BCOR, BTK, C1GALT1C1, CCDC22, CENPI, CYBB, DYNLT3, EIF1AX, EIF2S3, FLNA, FTSJ1, GPR174, GRIPAP1, GSPT2, HCFC1, HUWE1, IDS, ITM2A, JADE3, KLHL15, LAMP2, MAGED2, MAGEH1, MBNL3, MED12, NONO, NXT2, P2RY8, PABIR2, PDHA1, PHF8, PIN4, PJA1, PLCXD1, POLA1, PPP2R3B, PRKX, PRPS2, PUDP, RBM3, RBMX, RPS4X, SASH3, SH3BGRL, SLC10A3, SLC25A6, SLC38A5, SLC9A7, SMC1A, SNX12, STK26, TBC1D25, TBL1X, TCEAL4, TFE3, THOC2, TIMM17B, TIMP1, TLR7, TMEM164, TRAPPC2, TRMT2B, TXLNG, WWC3, XIAP, ZBTB33, ZFX, ZNF275

Column: supp_gr.275677.121_Supplemental_Table_S5.xlsx-HG00240-Gene
Caption: Supplemental Material
Genes (72): AIFM1, APOO, ARHGAP4, ATP6AP1, ATP7A, C1GALT1C1, CD99L2, CENPI, CFP, CUL4B, CYBB, DHRSX, DKC1, DNASE1L1, DOCK11, DYNLT3, EDA2R, EIF2S3, ELF4, FAM3A, FLNA, G6PD, GDI1, GRIPAP1, GSPT2, GTPBP6, HCFC1, HMGB3, IRAK1, ITM2A, LAGE3, LAMP2, MAGED1, MECP2, MTMR1, P2RY8, PBDC1, PDK3, PGK1, PHF8, PIN4, PJA1, PLXNA3, PRKX, PUDP, RBM10, RBM3, RPL10, RPS4X, SASH3, SEPTIN6, SH3BGRL, SLC25A43, SLC25A5, STK26, STS, SUV39H1, TBC1D25, TBL1X, TFE3, THOC2, TIMM17B, TIMP1, TMEM164, UBL4A, VBP1, WWC3, XIAP, ZBED1, ZBTB33, ZFX, ZNF275

Column: supp_gr.275677.121_Supplemental_Table_S5.xlsx-HG00257-Gene
Caption: Supplemental Material
Genes (48): AIFM1, ATG4A, ATP6AP2, ATP7A, BTK, C1GALT1C1, CFP, CLIC2, CYBB, DKC1, DOCK11, DYNLT3, EIF1AX, ELF4, FAM3A, FAM50A, GK, GTPBP6, HTATSF1, HUWE1, IDS, ITM2A, LAMP2, MAGED1, MAGED2, MED14, MSL3, NONO, NXT2, PIM2, PRKX, SASH3, SH3BGRL, SMS, STS, TAB3, TAF9B, TASL, TLR7, TMSB4X, TRAPPC2, TXLNG, UBL4A, VBP1, XIAP, ZBED1, ZBTB33, ZMYM3

Column: supp_gr.275677.121_Supplemental_Table_S5.xlsx-HG00258-Gene
Caption: Supplemental Material
Genes (50): AIFM1, APEX2, APOO, ARMCX3, ASMTL, BTK, C1GALT1C1, CD99L2, CYBB, DDX3X, DMD, DNASE1L1, DOCK11, EIF1AX, EIF2S3, ELF4, GRIPAP1, HCFC1, IDS, ITM2A, LAMP2, MED14, MORF4L2, MSN, P2RY8, PGRMC1, PIM2, PRKX, PRPS2, PUDP, RBM3, SLC25A6, STK26, SUV39H1, TASL, TBC1D25, TBL1X, TCEAL4, TFE3, TIMM17B, TLR7, TRAPPC2, TSC22D3, UBA1, UPRT, WWC3, XIAP, ZBTB33, ZFX, ZNF275

Column: supp_gr.275677.121_Supplemental_Table_S5.xlsx-HG00259-Gene
Caption: Supplemental Material
Genes (71): AIFM1, AKAP17A, ARHGAP4, ARMCX3, ARMCX5, ASMTL, BTK, C1GALT1C1, CD99L2, CTPS2, DHRSX, DMD, DOCK11, EDA2R, ELF4, EOLA1, EOLA2, FAM199X, FMR1, GPR174, GTPBP6, HAUS7, IDS, INTS6L, LAMP2, MAGED1, MAGED2, MBTPS2, MSL3, MTMR1, NSDHL, NXT2, P2RY8, PABIR2, PDHA1, PHF8, PJA1, PLCXD1, POLA1, PRKX, PRPS2, PUDP, RAB9A, RAP2C, RBBP7, RBM41, SASH3, SEPTIN6, SH3BGRL, SLC25A43, SMC1A, SSR4, STEEP1, STK26, STS, TBL1X, TIMP1, TLR7, TMEM164, TMSB4X, TRMT2B, TXLNG, UBA1, VMA21, WDR44, XIAP, YIPF6, ZBED1, ZNF275, ZNF41, ZNF75D

Column: supp_gr.275677.121_Supplemental_Table_S5.xlsx-HG00262-Gene
Caption: Supplemental Material
Genes (56): AIFM1, ARHGAP4, ASMTL, BRCC3, C1GALT1C1, CD99L2, CENPI, CFP, CLIC2, DDX3X, DMD, DNASE1L1, ELF4, ERCC6L, FAM199X, FMR1, GEMIN8, GRIPAP1, HAUS7, HCFC1, IDS, KIF4A, LAMP2, MAP7D3, MED12, MTMR1, PLCXD1, PRKX, PUDP, RAP2C, RPS6KA3, SASH3, SAT1, SEPTIN6, SLC25A43, SLC25A5, SLC9A7, STK26, STS, TASL, TBL1X, TFE3, TIMM17B, TLR7, TMEM164, TRAPPC2, TRMT2B, TSR2, USP9X, UTP14A, VBP1, VMA21, WAS, XIAP, ZBED1, ZNF275

Column: supp_gr.275677.121_Supplemental_Table_S5.xlsx-HG00263-Gene
Caption: Supplemental Material
Genes (60): AIFM1, AKAP17A, ARHGAP4, ATP6AP2, BRCC3, C1GALT1C1, CCDC22, CD99L2, CENPI, CLIC2, CSTF2, CYBB, CYSLTR1, DDX3X, DYNLT3, EIF2S3, ELF4, EOLA1, FAM199X, FMR1, GEMIN8, GTPBP6, HDAC8, KDM6A, LAMP2, MAGED2, MBNL3, MED14, MORF4L2, MTMR1, NXT2, P2RY8, PIR, PLXNA3, POLA1, PRKX, PRPS2, PUDP, SASH3, SEPTIN6, SLC25A43, SLC25A6, SLC9A7, STK26, STS, TAF9B, TASL, TCEAL4, THOC2, TIMM8A, UBA1, UBL4A, UXT, VBP1, WWC3, XIAP, ZBED1, ZBTB33, ZNF275, ZNF75D

Column: supp_gr.275677.121_Supplemental_Table_S5.xlsx-HG00266-Gene
Caption: Supplemental Material
Genes (50): AIFM1, AKAP17A, ARMCX3, ASMTL, BTK, C1GALT1C1, CCDC22, CD99L2, DDX3X, DHRSX, EIF1AX, ELF4, GTPBP6, HAUS7, HNRNPH2, IDS, IRAK1, ITM2A, KDM6A, LAMP2, MAGED2, MAP7D2, MBNL3, MED14, MORF4L2, MSL3, MTMR1, NONO, PDK3, PLCXD1, PNPLA4, PUDP, SASH3, SEPTIN6, SH3BGRL, SLC25A43, SLC25A5, SLC25A6, STS, TFE3, TLR7, TSPYL2, TXLNG, UPF3B, USP9X, XIAP, ZBED1, ZBTB33, ZFX, ZNF275

Column: supp_gr.275677.121_Supplemental_Table_S5.xlsx-HG00275-Gene
Caption: Supplemental Material
Genes (70): AIFM1, AKAP17A, ALG13, APEX2, ARHGAP4, ASMTL, ATP11C, ATP7A, BCAP31, BTK, CCDC22, CD99L2, CUL4B, CYBB, DDX3X, DMD, DOCK11, EIF1AX, EIF2S3, ELF4, FAM3A, FMR1, GDI1, HCFC1, HNRNPH2, HTATSF1, HUWE1, IDS, IRAK1, KDM6A, LAGE3, MAGED1, MAGED2, MAP7D3, MED12, MMGT1, MORF4L2, MSL3, MTMR1, NONO, NXT2, PHF6, PHF8, PIM2, PIR, POLA1, PRKX, PRPS2, PUDP, RPS4X, RPS6KA3, SASH3, SEPTIN6, SLC9A7, SMC1A, SNX12, STK26, TAF9B, TBL1X, TFE3, TIMP1, TLR7, TMSB4X, TSPYL2, UBA1, UBL4A, VBP1, VMA21, WWC3, ZBED1

Column: supp_gr.275677.121_Supplemental_Table_S5.xlsx-HG00281-Gene
Caption: Supplemental Material
Genes (44): AIFM1, ARMCX3, CENPI, CLIC2, CYBB, DDX3X, DOCK11, EDA2R, EIF1AX, ELF4, ELK1, G6PD, GRIPAP1, IDS, INTS6L, MAGED2, MAP7D3, MBNL3, MED14, NXT2, PHF6, PHF8, PIR, PRKX, PRPS2, PUDP, RAP2C, RPS6KA3, SLC25A43, SLC25A5, SLC9A7, SMC1A, TBL1X, TIMM17B, TLR7, TMSB4X, USP11, UTP14A, VMA21, XIAP, ZBED1, ZDHHC9, ZFX, ZNF275

Column: supp_gr.275677.121_Supplemental_Table_S5.xlsx-HG00319-Gene
Caption: Supplemental Material
Genes (54): AIFM1, AKAP17A, ARMCX3, BTK, C1GALT1C1, CCDC22, CYBB, DDX3X, DYNLT3, EDA2R, EIF2S3, ELF4, ERCC6L, FMR1, GRIPAP1, HAUS7, HUWE1, IDS, LAMP2, MAGED2, MBNL3, MED14, MSL3, NSDHL, P2RY8, PDK3, PHF6, PIR, POLA1, PRKX, PRPS2, PUDP, RPS6KA3, SASH3, SAT1, SH3BGRL, SLC25A43, SLC25A5, SLC25A6, SMC1A, SNX12, STAG2, STK26, SUV39H1, TBL1X, TCEAL4, TIMP1, TLR7, UBA1, UTP14A, WWC3, ZBED1, ZBTB33, ZFX

Column: supp_gr.275677.121_Supplemental_Table_S5.xlsx-HG00337-Gene
Caption: Supplemental Material
Genes (45): AIFM1, AKAP17A, APOO, ARHGAP4, ARMCX3, ASMTL, BCAP31, CFP, CYBB, DKC1, DOCK11, DYNLT3, EIF1AX, EIF2S3, IDS, ITM2A, LAMP2, MAGEH1, MSN, MTMR1, NONO, NSDHL, NXT2, PDK3, PIM2, PIR, PRKX, PUDP, RBM3, SLC9A7, SMC1A, SNX12, STK26, STS, SUV39H1, TBC1D25, THOC2, TIMP1, TLR7, TXLNG, USP11, ZBED1, ZBTB33, ZNF275, ZNF75D

Column: supp_gr.275677.121_Supplemental_Table_S5.xlsx-HG00356-Gene
Caption: Supplemental Material
Genes (58): AIFM1, APEX2, APOO, ARHGAP4, BTK, CCDC22, ELF4, FAM199X, FLNA, GRIPAP1, GTPBP6, HAUS7, HCFC1, HTATSF1, HUWE1, INTS6L, ITM2A, LAMP2, MAGED1, MAGED2, MAGEH1, MAP7D3, MED12, MED14, MORF4L2, NSDHL, P2RY8, PHKA2, PIR, PLXNA3, PRICKLE3, PRKX, PUDP, SASH3, SAT1, SEPTIN6, SH3BGRL, SLC25A43, SLC25A5, SLC25A6, SLC9A7, SNX12, STEEP1, STK26, STS, TASL, TBL1X, TCEAL4, TFE3, TIMM17B, TIMP1, TMSB4X, TRAPPC2, TRMT2B, TXLNG, UTP14A, ZBED1, ZBTB33

Column: supp_gr.275677.121_Supplemental_Table_S5.xlsx-HG00381-Gene
Caption: Supplemental Material
Genes (24): AIFM1, AKAP17A, ALG13, APEX2, ARHGAP4, BTK, DOCK11, EIF2S3, IDS, IRAK1, ITM2A, KDM6A, MORF4L2, MSN, PRKX, PUDP, SASH3, SLC25A5, SLC9A7, TASL, TIMP1, TLR7, WAS, ZBTB33

Column: supp_gr.275677.121_Supplemental_Table_S5.xlsx-HG01790-Gene
Caption: Supplemental Material
Genes (20): AIFM1, ARHGAP4, ASMTL, BTK, EIF1AX, GRIPAP1, HCFC1, HUWE1, IDS, IRAK1, MAGED2, MORF4L2, PRKX, RAB9A, SLC25A6, TASL, TCEAL4, TFE3, TIMM17B, TIMP1

Column: supp_gr.275677.121_Supplemental_Table_S5.xlsx-NA07037-Gene
Caption: Supplemental Material
Genes (67): AIFM1, APEX2, APOO, ARHGAP4, ARMCX3, ASMTL, ATP6AP2, BTK, CD99L2, CFP, CHIC1, CTPS2, DDX3X, DHRSX, DMD, DYNLT3, EIF2S3, ELF4, EOLA1, GNL3L, GRIPAP1, GTPBP6, HCFC1, HNRNPH2, HTATSF1, IRAK1, KLHL15, MAGED2, MAP7D3, MBTPS2, MED14, MORF4L2, MSL3, NXT2, P2RY8, PGK1, PHF8, PIR, PJA1, PLCXD1, PPP2R3B, PRKX, PUDP, SAT1, SLC25A43, SLC25A6, SLC9A7, SUV39H1, TAF9B, TBC1D25, TBL1X, TCEAL4, TIMM17B, TIMP1, TLR7, TRMT2B, TSPYL2, TXLNG, UPF3B, USP9X, UTP14A, VMA21, XIAP, ZBED1, ZBTB33, ZFX, ZNF275

Column: supp_gr.275677.121_Supplemental_Table_S5.xlsx-NA10847-Gene
Caption: Supplemental Material
Genes (55): AIFM1, APOO, ARHGAP4, CENPI, DDX3X, DMD, EIF2S3, ELF4, FMR1, GK, HCFC1, HDAC6, HUWE1, IDS, IRAK1, KDM6A, MAGED2, MBNL3, MED12, MED14, MORF4L2, MSL3, NSDHL, PHF8, PIR, PJA1, PLCXD1, POLA1, PPP2R3B, PRICKLE3, PRKX, PUDP, SASH3, SEPTIN6, SLC9A6, SMC1A, SMS, STK26, STS, TBL1X, TCEAL4, THOC2, TLR7, TMEM164, TMSB4X, TRAPPC2, TRMT2B, TXLNG, UPF3B, VMA21, XIAP, ZBED1, ZFX, ZNF275, ZNF75D

Column: supp_gr.275677.121_Supplemental_Table_S5.xlsx-NA11894-Gene
Caption: Supplemental Material
Genes (66): AIFM1, ARMCX3, ARMCX6, ASMTL, CCDC22, CD99L2, CENPI, COX7B, CYBB, DDX3X, DHRSX, DMD, DNASE1L1, DYNLT3, EIF2S3, ELF4, ERCC6L, FAM3A, FTSJ1, HAUS7, HCFC1, HUWE1, IDS, IL3RA, ITM2A, KDM6A, MBNL3, MSL3, MTMR1, NXT2, PDK3, PHF8, PIGA, PJA1, PLCXD1, POLA1, PRKX, PRPS2, PUDP, RNF113A, RPS4X, RPS6KA3, SAT1, SLC25A43, SLC9A6, SLC9A7, SNX12, STK26, TAF9B, TASL, TBC1D25, TBL1X, TLR7, TMEM164, TMSB4X, TRAPPC2, TRMT2B, UPRT, USP9X, VMA21, WAS, WWC3, ZBED1, ZBTB33, ZDHHC9, ZFX

Column: supp_gr.275677.121_Supplemental_Table_S5.xlsx-NA11920-Gene
Caption: Supplemental Material
Genes (66): AIFM1, ALG13, ARHGAP4, ARMCX3, ASMTL, ATP7A, BRCC3, CD99L2, CENPI, CLIC2, DHRSX, DNASE1L1, EIF1AX, ELF4, FAM199X, FUNDC1, GTPBP6, HAUS7, HCFC1, HUWE1, IDS, IRAK1, ITM2A, KIF4A, LAMP2, MAP7D3, MBNL3, MED12, MSL3, MTMR1, NONO, NSDHL, NXT2, P2RY8, PDHA1, PGRMC1, PIR, PRICKLE3, PRKX, PUDP, RPS6KA3, SAT1, SEPTIN6, SLC25A43, SLC9A7, SMC1A, STK26, STS, SUV39H1, TAF9B, TBC1D25, TCEAL4, TFE3, TLR7, TMEM164, TMSB4X, TRAPPC2, UBL4A, UPRT, VBP1, VMA21, WDR44, WDR45, ZBTB33, ZFX, ZNF275

Column: supp_gr.275677.121_Supplemental_Table_S5.xlsx-NA12004-Gene
Caption: Supplemental Material
Genes (65): AIFM1, AKAP17A, APOO, ARHGAP4, ARMCX5, BEX4, BRCC3, BTK, CD99L2, CLIC2, CYBB, CYSLTR1, DDX3X, DKC1, DNASE1L1, DOCK11, DYNLT3, ERCC6L, FMR1, HCCS, HCFC1, HDAC8, IDS, INTS6L, IRAK1, ITM2A, KDM5C, KDM6A, LAMP2, MAGED2, MORF4L2, MSL3, MSN, MTMR1, P2RY8, PDK3, PHF6, PJA1, PRKX, PRPS2, RPS4X, SASH3, SAT1, SEPTIN6, SH3BGRL, SLC25A43, SLC25A5, SLC25A6, SNX12, STK26, SUV39H1, TAF9B, TBL1X, TIMP1, TLR7, TMEM164, TMSB4X, TRMT2B, TXLNG, UBL4A, USP9X, VBP1, XIAP, ZBED1, ZFX

Column: supp_gr.275677.121_Supplemental_Table_S5.xlsx-NA12006-Gene
Caption: Supplemental Material
Genes (67): AIFM1, AKAP17A, ARHGAP4, ARMCX2, ASMTL, BCOR, BRCC3, CD99L2, CFP, CYBB, DDX3X, DHRSX, DKC1, DOCK11, DYNLT3, EIF1AX, ELF4, EMD, EOLA1, ERCC6L, FAM3A, FLNA, G6PD, GPC4, GRIPAP1, HCFC1, HMGB3, HUWE1, IDS, IL3RA, IRAK1, LAGE3, MAGEH1, MAP7D3, MED14, MSL3, MTMR1, PBDC1, PDHA1, PHF6, PJA1, PLCXD1, POLA1, PRKX, SAT1, SEPTIN6, SH3BGRL, SLC25A6, SLC9A6, SLC9A7, SMC1A, STK26, STS, SUV39H1, TBL1X, TFE3, TIMM17B, TIMP1, TMEM187, TRMT2B, TXLNG, UBL4A, UTP14A, XIAP, ZBED1, ZBTB33, ZNF275

Column: supp_gr.275677.121_Supplemental_Table_S5.xlsx-NA12234-Gene
Caption: Supplemental Material
Genes (91): AIFM1, AKAP17A, APEX2, ARHGAP4, ARHGAP6, ARMCX3, ARMCX6, ASMTL, ATP7A, BEX2, BRCC3, BRWD3, BTK, C1GALT1C1, CENPI, CFP, CLIC2, DDX3X, DHRSX, DMD, DOCK11, EIF1AX, EIF2S3, ELF4, FLNA, FUNDC1, GK, GTPBP6, HAUS7, HMGB3, HTATSF1, IDS, ITM2A, KDM6A, KIF4A, LAMP2, MAGEH1, MAP7D2, MED12, MED14, MSL3, NONO, NXT2, P2RY8, PABIR2, PGK1, PGRMC1, PHF6, PIGA, PJA1, PLCXD1, PPP2R3B, PRKX, PRPS2, PUDP, RBBP7, RLIM, RPS6KA3, SASH3, SAT1, SH3BGRL, SH3KBP1, SLC25A43, SLC25A5, SLC38A5, SMS, SNX12, STEEP1, STS, SUV39H1, TASL, TBL1X, TIMP1, TLR7, TMSB4X, TRAPPC2, TSPYL2, TXLNG, UBA1, UPF3B, UPRT, USP11, USP9X, VBP1, VMA21, WAS, WWC3, XIAP, ZBED1, ZNF275, ZNF75D

Column: supp_gr.275677.121_Supplemental_Table_S5.xlsx-NA12283-Gene
Caption: Supplemental Material
Genes (58): AIFM1, AKAP17A, ARAF, ARHGAP4, ASMTL, BTK, C1GALT1C1, CD99L2, DDX3X, DHRSX, DMD, DNASE1L1, DOCK11, EDA2R, EIF1AX, ELF4, FMR1, FUNDC1, GTPBP6, HNRNPH2, HTATSF1, HUWE1, KDM5C, MAGED2, MAGEH1, MBNL3, MED12, MORF4L2, MTMR1, NONO, P2RY8, PDK3, PHF8, PIN4, PRKX, PRPS1, PRPS2, RPS4X, SASH3, SEPTIN6, SH3BGRL, SLC9A6, SLC9A7, STK26, TASL, TBL1X, TCEAL4, TIMP1, TLR7, TMEM164, TXLNG, UBA1, USP9X, VMA21, XIAP, ZBED1, ZFX, ZNF275

Column: supp_gr.275677.121_Supplemental_Table_S5.xlsx-NA12843-Gene
Caption: Supplemental Material
Genes (48): AIFM1, AKAP17A, ARHGAP6, ARMCX3, ASMTL, BTK, CD99L2, COX7B, CXorf38, DDX3X, DHRSX, EDA2R, EIF2S3, GRIPAP1, GTPBP6, HAUS7, IDS, ITM2A, KDM6A, LAGE3, LAMP2, MAGED1, MAGED2, MAGEH1, P2RY8, PDK3, PHF6, PRKX, PRPS2, PUDP, RBM3, SLC25A43, SMS, SNX12, STK26, SUV39H1, TBC1D25, TFE3, TIMM17B, TIMP1, TMSB4X, TRAPPC2, UBL4A, UTP14A, VMA21, XIAP, ZBED1, ZBTB33

Column: supp_gr.275677.121_Supplemental_Table_S5.xlsx-NA12890-Gene
Caption: Supplemental Material
Genes (40): AIFM1, APEX2, ARHGAP4, BRCC3, BTK, CHIC1, DNASE1L1, DOCK11, DYNLT3, EIF2S3, ELF4, FAM3A, FMR1, GDI1, HCFC1, IDS, ITM2A, MAGED1, MAGED2, MAGEH1, MTMR1, P2RY8, PDK3, PHF6, PIGA, PRKX, PUDP, RBM3, SASH3, SEPTIN6, SH3BGRL, SLC25A43, SLC25A6, TFE3, TIMM17B, TIMP1, XIAP, ZBED1, ZBTB33, ZNF275

Column: supp_gr.275677.121_Supplemental_Table_S5.xlsx-NA19209-Gene
Caption: Supplemental Material
Genes (106): AIFM1, AKAP17A, ALG13, APOO, APOOL, ARHGEF6, ARMCX3, ASMTL, ATG4A, ATP11C, ATP6AP1, ATP6AP2, BCOR, BRCC3, BRWD3, CCDC22, CD99L2, CENPI, CUL4B, CXorf38, CYBB, DMD, DNASE1L1, EDA2R, EIF2S3, ELF4, ELK1, EOLA2, FAM199X, FAM3A, FLNA, FUNDC1, G6PD, GPKOW, GRIPAP1, GSPT2, HAUS7, HCFC1, HMGN5, HTATSF1, IDS, IGBP1, IRAK1, ITM2A, KDM5C, KIF4A, LAGE3, LAMP2, MAGED2, MAGT1, MAP7D3, MED14, MID1IP1, MMGT1, MORF4L2, NAA10, NXT2, OTUD5, P2RY10, PABIR2, PHF8, PIM2, PIN4, PIR, PLCXD1, PLXNA3, PRAF2, PRDX4, PRICKLE3, PRKX, PRPS2, PUDP, RAB33A, RBBP7, RBMX2, RLIM, RPL10, RPL39, SASH3, SEPTIN6, SH3BGRL, SLC9A6, SNX12, SPIN4, STEEP1, STS, SYAP1, TAF1, TBL1X, TCEAL3, TCEAL4, TRAPPC2, TSPYL2, TSR2, TXLNG, UBA1, UPF3B, UPRT, USP11, USP9X, VMA21, XIAP, ZBED1, ZBTB33, ZFX, ZMYM3

Column: supp_gr.275677.121_Supplemental_Table_S5.xlsx-NA19222-Gene
Caption: Supplemental Material
Genes (89): AIFM1, AKAP17A, ALG13, ARHGAP4, ASMTL, ATG4A, ATP11C, ATP6AP2, BRCC3, CCNQ, CD99L2, CDK16, CETN2, CSTF2, CTPS2, CUL4B, CXorf38, DKC1, DMD, DNASE1L1, EDA2R, EIF2S3, ELF4, ELK1, EOLA1, EOLA2, FAM3A, FLNA, FMR1, FOXO4, FUNDC1, G6PD, GSPT2, GTPBP6, HAUS7, HCFC1, HEPH, HTATSF1, IDH3G, IDS, IRAK1, ITM2A, LAGE3, LAMP2, MAGED1, MAGED2, MED14, MSL3, MSN, NSDHL, OGT, PHF8, PIN4, PIR, PLCXD1, POLA1, PRKX, PRPS2, PUDP, RAB33A, RBMX2, RPL10, RPS4X, SASH3, SAT1, SLC25A6, SLC38A5, STEEP1, STK26, STS, SUV39H1, TBL1X, TCEAL3, TIMP1, TLR7, TRMT2B, TSC22D3, TSPYL2, TXLNG, UBA1, UPRT, VBP1, XIAP, ZBED1, ZBTB33, ZDHHC9, ZFX, ZMYM3, ZNF275

Column: supp_gr.275677.121_Supplemental_Table_S5.xlsx-NA19235-Gene
Caption: Supplemental Material
Genes (70): AIFM1, ARHGAP4, ARMCX3, ATP11C, ATP6AP1, ATP7A, BTK, CD99L2, CHM, CYBB, DKC1, EIF2S3, ELK1, EOLA1, FAM3A, G6PD, GPKOW, HCFC1, HNRNPH2, HTATSF1, HUWE1, IDS, IRAK1, ITM2A, LAGE3, LAMP2, MAGED1, MAGED2, MECP2, MPP1, MSL3, MSN, MTMR1, NSDHL, OFD1, OGT, PDK3, PIR, PLCXD1, PRKX, PRPS2, PUDP, RADX, RBM3, RENBP, RLIM, RP2, SEPTIN6, SH3BGRL, SLC25A43, STK26, STS, SUV39H1, TAF9B, TBL1X, TCEAL3, TCEAL4, TMSB4X, TRAPPC2, TSC22D3, TXLNG, UPRT, USP11, USP9X, VMA21, XIAP, ZBED1, ZBTB33, ZFX, ZNF275

Column: supp_gr.275677.121_Supplemental_Table_S5.xlsx-NA20503-Gene
Caption: Supplemental Material
Genes (39): AIFM1, ARHGAP4, ASMTL, C1GALT1C1, CD99L2, EIF1AX, ELF4, GLA, GRIPAP1, HTATSF1, HUWE1, IDS, ITM2A, LAMP2, MAGED2, MAGEH1, MED14, P2RY8, PDK3, PHF6, PIM2, PRKX, PRPS2, PUDP, RPS4X, RPS6KA3, SMC1A, SNX12, STK26, TASL, TCEAL4, TFE3, TIMM17B, TMSB4X, TXLNG, USP9X, WWC3, XIAP, ZNF275

Column: supp_gr.275677.121_Supplemental_Table_S5.xlsx-NA20531-Gene
Caption: Supplemental Material
Genes (54): AIFM1, AKAP17A, ATP11C, C1GALT1C1, CCDC22, CYBB, DDX3X, DMD, DYNLT3, EDA2R, EIF1AX, EIF2S3, ELF4, FAM199X, GK, GRIPAP1, HAUS7, HDAC6, HDAC8, HUWE1, ITM2A, LAMP2, MAGED1, MAGED2, MAP7D2, MAP7D3, MED14, MSL3, NONO, NSDHL, OTUD5, PDK3, PGK1, PHF6, PRKX, PUDP, RPS6KA3, SEPTIN6, SH3BGRL, SLC25A43, SLC25A5, SMC1A, SNX12, TAF9B, TBL1X, TFE3, TIMM17B, TIMP1, TLR7, TMSB4X, TXLNG, USP9X, XIAP, ZFX

Column: supp_gr.275677.121_Supplemental_Table_S5.xlsx-NA20589-Gene
Caption: Supplemental Material
Genes (47): AIFM1, AKAP17A, ARHGAP4, ARMCX3, ARMCX6, BTK, CCDC22, CD99L2, CXorf38, DHRSX, ELF4, FTSJ1, GRIPAP1, HAUS7, HCFC1, HTATSF1, IDS, INTS6L, ITM2A, MAGEH1, MED12, MED14, MORF4L2, NXT2, PHF8, PIM2, PIR, PRKX, PUDP, RAB33A, RPS4X, SASH3, SH3BGRL, SLC25A6, SLC38A5, SLC9A7, SNX12, TBL1X, TCEAL4, TIMM17B, TIMP1, TLR7, TRAPPC2, TXLNG, VMA21, ZBED1, ZNF275

Column: supp_gr.275677.121_Supplemental_Table_S5.xlsx-NA20774-Gene
Caption: Supplemental Material
Genes (37): AIFM1, AKAP17A, APOO, ARMCX3, C1GALT1C1, CYBB, EIF2S3, ELF4, FAM3A, FLNA, GRIPAP1, HAUS7, HCCS, HCFC1, HTATSF1, IDS, INTS6L, ITM2A, LAMP2, MED12, MED14, NXT2, OGT, PRKX, PRPS2, SASH3, SEPTIN6, SH3BGRL, SLC9A7, SNX12, STK26, TCEAL4, TFE3, TLR7, TMSB4X, TXLNG, ZMYM3

Column: supp_gr.275677.121_Supplemental_Table_S5.xlsx-NA20786-Gene
Caption: Supplemental Material
Genes (61): AIFM1, AKAP17A, ARMCX3, ASMTL, BCOR, BRCC3, C1GALT1C1, CD99L2, CYBB, DDX3X, DHRSX, DKC1, EIF1AX, ELF4, FAM3A, FMR1, G6PD, GEMIN8, HAUS7, HUWE1, LAGE3, LAMP2, MAP7D3, MBNL3, MED12, MED14, MORF4L2, MSL3, MTMR1, NXT2, P2RY8, PDK3, PHF6, PRKX, PRPS2, PUDP, RAB39B, RLIM, SAT1, SLC25A43, SLC25A6, SLC9A7, SMC1A, SNX12, STK26, SUV39H1, TASL, TBL1X, TCEAL4, TIMP1, TMEM164, TMSB4X, TRAPPC2, TRMT2B, TXLNG, UBA1, UBL4A, UPRT, USP9X, VBP1, ZBTB33

Column: supp_gr.275677.121_Supplemental_Table_S5.xlsx-NA20799-Gene
Caption: Supplemental Material
Genes (52): AIFM1, AKAP17A, ARMCX2, ARMCX3, ASMTL, ATP6AP1, BTK, C1GALT1C1, CD99L2, DDX3X, DMD, DNASE1L1, EIF2S3, FAM3A, FLNA, FUNDC1, G6PD, GDI1, HDAC8, IDS, ITM2A, LAMP2, MAGED2, MAP7D3, MED12, MSL3, MTMR1, NXT2, PGRMC1, PRKX, RPL10, RPS4X, SASH3, SH3BGRL, SLC25A43, SLC25A5, SLC25A6, SLC9A7, SMC1A, SNX12, STK26, TBC1D25, TBL1X, TCEAL4, TMEM164, TRMT2B, UBA1, UPRT, USP9X, VBP1, ZBTB33, ZNF275

Column: supp_gr.275677.121_Supplemental_Table_S5.xlsx-NA20807-Gene
Caption: Supplemental Material
Genes (71): AIFM1, APOO, ARHGAP4, ARHGAP6, ASMTL, ATP6AP1, ATP7A, BCOR, BTK, CD99L2, DDX3X, DNASE1L1, DOCK11, DYNLT3, EDA2R, EIF2S3, ELF4, EMD, FLNA, GDI1, GK, GNL3L, GTPBP6, HAUS7, HNRNPH2, HUWE1, IDS, MAGED2, MAGEH1, MAP7D3, MED12, MORF4L2, MSL3, MTMR1, PDK3, PIR, PJA1, PLP2, POLA1, PRKX, PUDP, RAP2C, RPL10, RPS4X, SAT1, SEPTIN6, SH3BGRL, SLC25A43, SLC25A6, SLC9A7, SNX12, SPIN3, STK26, STS, TAB3, TASL, TBL1X, THOC2, TLR7, TREX2, TXLNG, USP11, USP9X, VMA21, WDR44, WWC3, XIAP, ZBED1, ZBTB33, ZNF275, ZNF75D

Column: supp_gr.275677.121_Supplemental_Table_S5.xlsx-HG00150-Gene
Caption: Supplemental Material
Genes (44): AKAP17A, APOO, ATP6AP1, BRCC3, BTK, C1GALT1C1, CD99L2, CLIC2, DNASE1L1, EDA2R, EIF1AX, EIF2S3, ELF4, ERCC6L, FLNA, GDI1, GTPBP6, HDAC8, HNRNPH2, HUWE1, INTS6L, IRAK1, MORF4L2, PHF6, RPL10, RPS4X, RPS6KA3, SASH3, SAT1, SLC25A6, SMC1A, SNX12, SUV39H1, TASL, TBL1X, TCEAL4, TLR7, TMEM164, TXLNG, VBP1, WWC3, ZBTB33, ZFX, ZNF275

Column: supp_gr.275677.121_Supplemental_Table_S5.xlsx-HG00179-Gene
Caption: Supplemental Material
Genes (39): AKAP17A, ARHGAP4, ASMTL, BCAP31, CCDC22, CD99L2, CLIC2, GTPBP6, HAUS7, ITM2A, MAGED2, MAGEH1, MED14, MSL3, MSN, PIGA, PIR, PLCXD1, PRICKLE3, PRKX, PUDP, RPS6KA3, SASH3, SEPTIN6, SH3BGRL, SLC25A43, SLC25A5, SLC25A6, SNX12, STS, TASL, TIMM17B, TIMP1, TMSB4X, TXLNG, UPRT, VMA21, ZBED1, ZBTB33

Column: supp_gr.275677.121_Supplemental_Table_S5.xlsx-HG00255-Gene
Caption: Supplemental Material
Genes (57): AKAP17A, ARMCX2, ASMTL, ATP7A, C1GALT1C1, CD99L2, CYBB, DDX3X, EIF2S3, EOLA1, FAM199X, FAM3A, FUNDC1, GPR174, GRIPAP1, HCFC1, HUWE1, IDS, IRAK1, ITM2A, LAMP2, MAGED2, MAP7D3, MED12, MORF4L2, MSL3, NONO, PGK1, PJA1, PRKX, PUDP, RAB9A, RLIM, SASH3, SEPTIN6, SLC25A43, SLC25A6, SNX12, STK26, SUV39H1, TAF9B, TASL, TBC1D25, TFE3, TIMM17B, TLR7, TRAPPC2, TSC22D3, TXLNG, UTP14A, VMA21, WDR44, WWC3, XIAP, ZBED1, ZBTB33, ZNF275

Column: supp_gr.275677.121_Supplemental_Table_S5.xlsx-HG00268-Gene
Caption: Supplemental Material
Genes (56): AKAP17A, APOO, ARMCX3, ARMCX6, ASMTL, ATG4A, BRCC3, BTK, C1GALT1C1, CCDC22, CD99L2, EIF1AX, ELF4, GRIPAP1, HAUS7, HTATSF1, IDS, INTS6L, ITM2A, LAMP2, MAGED1, MAGED2, MAP7D3, MED14, MORF4L2, MTMR1, NXT2, PDK3, PIM2, PRICKLE3, PRKX, PUDP, RAB39B, RPL10, RPS6KA3, SASH3, SLC25A6, SLC9A7, STS, SUV39H1, TAF1, TBC1D25, TFE3, TIMP1, TLR7, TMSB4X, TRAPPC2, TSPYL2, UPRT, VBP1, VMA21, WWC3, XIAP, ZBED1, ZBTB33, ZDHHC9

Column: supp_gr.275677.121_Supplemental_Table_S5.xlsx-HG00274-Gene
Caption: Supplemental Material
Genes (50): AKAP17A, APOO, BTK, CD99L2, CFP, CLIC2, DHRSX, DOCK11, ELF4, EOLA1, FMR1, G6PD, GK, HDAC8, HTATSF1, HUWE1, IDS, IRAK1, ITM2A, KDM6A, LAMP2, MAGED1, MED12, MTMR1, NXT2, P2RY8, PIR, PNPLA4, PRICKLE3, PRKX, PUDP, SEPTIN6, SMC1A, STS, SUV39H1, TASL, TBC1D25, TIMP1, TMEM164, TMSB4X, TRAPPC2, TXLNG, UBA1, UPRT, VBP1, VMA21, WWC3, XIAP, ZBED1, ZBTB33

Column: supp_gr.275677.121_Supplemental_Table_S5.xlsx-HG00276-Gene
Caption: Supplemental Material
Genes (66): AKAP17A, APEX2, APOO, ARHGAP4, ASMTL, CD99L2, CXorf38, DDX3X, DHRSX, DMD, DNASE1L1, EIF2S3, ELF4, ERCC6L, FAM199X, FMR1, FTSJ1, GTPBP6, HAUS7, HCFC1, IDS, INTS6L, IRAK1, ITM2A, KDM6A, KLHL15, LAMP2, MAGEH1, MAP7D3, MBNL3, MED14, MTMR1, NXT2, P2RY8, PDK3, PHF6, PHF8, PIGA, PJA1, POLA1, PRKX, RPL39, SASH3, SAT1, SEPTIN6, SH3BGRL, SLC25A6, STEEP1, STK26, SUV39H1, TBC1D25, TLR7, TMSB4X, TRAPPC2, TRMT2B, TSPYL2, TXLNG, UBA1, UBL4A, UPRT, WWC3, XIAP, ZBED1, ZBTB33, ZDHHC9, ZNF275

Column: supp_gr.275677.121_Supplemental_Table_S5.xlsx-HG00313-Gene
Caption: Supplemental Material
Genes (77): AKAP17A, ALG13, ARHGAP4, ASMTL, ATP11C, ATP7A, ATRX, C1GALT1C1, CHM, DDX3X, DHRSX, DKC1, DMD, DOCK11, DYNLT3, EDA2R, EIF1AX, ELF4, FAM3A, FLNA, G6PD, GRIPAP1, GTPBP6, HCFC1, HDAC6, HTATSF1, INTS6L, ITM2A, KDM5C, LAGE3, MAGED1, MAGED2, MAP7D2, MAP7D3, MORF4L2, MSL3, MSN, NXT2, P2RY10, P2RY8, PDHA1, PGK1, PHF8, PIR, PRKX, PUDP, RBM10, RPL39, RPS6KA3, SASH3, SAT1, SEPTIN6, SH3BGRL, SLC25A6, SLC9A6, SLC9A7, SMC1A, STK26, STS, TAF9B, TASL, TBC1D25, TBL1X, TCEAL4, TIMM17B, TIMP1, TLR7, TMSB4X, TRAPPC2, UBL4A, USP9X, UTP14A, VMA21, WWC3, XIAP, ZBED1, ZNF275

Column: supp_gr.275677.121_Supplemental_Table_S5.xlsx-HG00332-Gene
Caption: Supplemental Material
Genes (47): AKAP17A, ARMCX3, CCDC22, DHRSX, EIF2S3, ELF4, FAM199X, GDI1, HCCS, HCFC1, HUWE1, IDS, ITM2A, LAGE3, MAGED2, MAGEH1, MORF4L2, MSL3, MTMR1, NSDHL, P2RY8, PGK1, PHF8, PIR, PJA1, PRKX, PUDP, RENBP, SASH3, SH3BGRL, SLC25A43, SMC1A, SNX12, TBC1D25, TCEAL4, TIMP1, TLR7, TMLHE, TSR2, UBL4A, UPRT, UTP14A, VBP1, VMA21, XIAP, ZFX, ZMYM3

Column: supp_gr.275677.121_Supplemental_Table_S5.xlsx-HG00343-Gene
Caption: Supplemental Material
Genes (55): AKAP17A, APOO, ASMTL, ATP6AP1, BCOR, DKC1, DMD, DNASE1L1, EIF1AX, EIF2S3, FAM199X, FAM3A, FLNA, FMR1, GDI1, HCFC1, HUWE1, IDS, IL2RG, MAP7D2, MBTPS2, MED12, MED14, MMGT1, MORF4L2, MTMR1, NXT2, P2RY8, PDK3, PGK1, PHF6, POLA1, PRKX, PRPS2, RBM3, RPL10, RPS6KA3, SH3BGRL, SLC25A43, SLC25A5, SLC35A2, SLC9A7, SMC1A, SNX12, STS, TAB3, TBC1D25, TBL1X, TIMP1, TLR7, TMSB4X, UBE2A, XIAP, ZBED1, ZNF275

Column: supp_gr.275677.121_Supplemental_Table_S5.xlsx-HG00344-Gene
Caption: Supplemental Material
Genes (41): AKAP17A, APEX2, ARMCX2, ATP6AP2, BTK, CD99L2, DDX3X, ELF4, GRIPAP1, HCCS, IDS, INTS6L, ITM2A, LAGE3, LAMP2, MAGED1, MAGED2, MED14, MSL3, MTMR1, PIR, PRKX, PRPS1, PRPS2, RAP2C, RPS4X, SLC25A43, SLC25A5, SLC35A2, SLC9A7, SNX12, TCEAL4, TIMM17B, TMSB4X, TXLNG, UBL4A, UPF3B, UTP14A, ZBTB33, ZFX, ZNF275

Column: supp_gr.275677.121_Supplemental_Table_S5.xlsx-HG00349-Gene
Caption: Supplemental Material
Genes (66): AKAP17A, APOO, ARHGAP4, ASMTL, ATP6AP2, ATRX, BTK, CCDC22, CD99L2, CFP, CLIC2, CXorf38, DDX3X, DOCK11, EIF1AX, ELF4, ERCC6L, FAM199X, FLNA, GK, GRIPAP1, HDAC8, HTATSF1, HUWE1, IDS, INTS6L, IRAK1, ITM2A, LAMP2, MAGED1, MAGED2, MAP7D3, MECP2, MED12, MED14, MTMR1, NSDHL, NXT2, PDK3, PGRMC1, PHF6, PHF8, PIM2, PRKX, PRPS2, RPS4X, RPS6KA3, SEPTIN6, SH3BGRL, SLC25A43, SLC9A7, SMS, SNX12, STS, TASL, TBC1D25, TCEAL4, TFE3, TIMM17B, TRAPPC2, TXLNG, VMA21, WWC3, XIAP, ZBED1, ZNF275
